Paper: PMC9569446
Source: Rummagene, which extracts columns of genes from supplementary tables. Genes are given as human symbols even where the study used another organism, and not in the table's order.

Column: ijms-23-11516.nxml--Nthy-ori-3_1
Caption: the clear diversity between the two cell lines. Commonly deregulated genes are listed in **Table 4**  List of m6A genes enriched and commonly up- or down-regulated in the two ATC cell linesELF2MUC1ROM1TCEANCTHNSL1ZNF263DDI2
Genes (20): APRT, CSNK1E, DUS1L, FDX2, KCTD14, MED11, MRPL52, MRPL55, MRPS24, NUPR1, PAM16, PDF, POLR2M, RNF181, SAT2, SDF2, SSNA1, SURF2, U2AF1, ZNF593

Column: ijms-23-11516.nxml--SW1736
Genes (20): AAMDC, BACC1, DUSP23, EAPP, HNRNPH2, IFI6, MED11, MYL6B, NCBP2, NDUFA7, NKAP, NOPCHAP1, PSMB8, RP9, SPANXB1, SURF2, SWI5, TRPT1, U2AF1, VKORC1

Column: ijms-23-11516.nxml--Unnamed_4
Genes (20): APRT, COX5B, FDX2, FKBP11, GPKOW, ISOC2, MITD1, MND1, MRPL14, MRPL40, MRPS12, MRPS17, MRPS24, NDUFB10, NR2F6, PALM2AKAP2, POLR1G, RPP21, SDF2L1, U2AF1

Column: ijms-23-11516.nxml--Unnamed_6
Genes (20): C1orf53, CBS, DNLZ, EMC6, FAM156A, GATD3, GPHRB, GSTT2B, ICAM2, LIN7B, NPIPA2, NPIPA5, PIERCE1, PILRB, PPAN, RDH14, SAPCD1, SMIM11, TRIM34, UTP14C
